Paper: PMC6315026
Gene lists read by software from the paper's tables and supplementary files (Rummagene). Names were converted to human gene symbols, whatever the organism studied; row order is not kept.

Column: 41408_2018_162_MOESM1_ESM.docx-4-Unnamed_5
Caption: The data from six previously reported MM GWAS9–**1**  Supplementary Information
Genes (6): ACTA2 CIMAP1B FAS RFWD3 SCO2 TYMP
